Paper: PMC9930301
Gene lists read by software from the paper's tables and supplementary files (Rummagene). Names were converted to human gene symbols, whatever the organism studied; row order is not kept.

Column: 40364_2023_451_MOESM3_ESM.xlsx-Table_S1-Unnamed_1
Caption: We screened **1**  Additional file 3: Supplementary Table S1. FISH panels for 7 genes frequently involved in Ph-like ALL. Supplementary Table S2. Panels for targeted RNA sequencing. Supplementary Table S3. A panel of 222 genes detected by next generation sequencing. Supplementary Table S4. Clinical and laboratory data of all Ph-like ALL patients. Supplementary Table S5. Clinical and laboratory data of all Ph+ ALL patients. Supplementary Table S6. Clinical and laboratory data of all B-ALL-others patients. Supplementary Table S7. Statistical results of all groups
Genes (7): ABL1, ABL2, CRLF2, CSF1R, EPOR, JAK2, PDGFRB

Column: 40364_2023_451_MOESM3_ESM.xlsx-Table_S2-Unnamed_1
Genes (89): ABL1, ABL2, ACACA, ACER1, ACIN1, ACSL1, ACSL5, ACSL6, ACTN4, ADAMTS16, ADD3, AFF1, AFF3, AFF4, AKAP13, ALK, ANKHD1, ANKRD28, ANLN, AP2A2, ARHGAP18, ARHGAP26, ARHGEF12, ARHGEF17, ARID1A, ARID1B, ARNT, ASXL2, ATAD2, ATF7IP, ATG16L2, ATIC, ATP2C1, AUTS2, BACH2, BAZ2A, BCL10, BCL11A, BCL11B, BCL2, BCL2L14, BCL3, BCL6, BCL9, BCL9L, BCOR, BCR, BIN2, BIRC3, BIRC6, BLNK, BPTF, BRD1, NSF, NT5C2, NT5C3A, NTRK3, NUMA1, NUP153, NUP214, NUP98, NUTM1, OFD1, OPN1LW, P2RY8, PAG1, PALM, PAX5, PBX1, PCM1, PDC, PDGFRA, PDGFRB, PDS5A, PDZD7, PER1, PGAP3, PHF21B, PHF23, PICALM, PIM1, PIM3, PLEKHG6, PMEL, PML, POM121, POU1F1, POU2AF1, PPFIBP1

Column: 40364_2023_451_MOESM3_ESM.xlsx-Table_S2-Unnamed_3
Genes (86): BTBD18, BUD13, C2CD3, CACNB2, CAPRIN1, CBFA2T3, CBFB, CBL, CCDC28A, CCDC6, CCDC88C, CCND1, CCND2, CCND3, CCNJL, CCP110, CD74, CDC42SE2, CDK1, CDK2AP1, CDK5RAP2, CDK6, CDKN1B, CDX2, CELSR3, CENPC, CENPK, CEP164, CEP170B, CEP85L, CHD1, CHIC2, CIITA, CLCA2, CLOCK, CLP1, CLTC, CLTCL1, COL1A1, CPED1, CPNE8, CPSF6, CREBBP, CRLF2, CSF1R, CSF3R, CT45A2, CTBP1, CTDP1, PPP1R36, PRC1, PRDM16, PRDX4, PRG2, PRKAR1A, PRKG2, PRPF19, PRRC1, PRRC2B, PRRX1, PRRX2, PSIP1, PTBP1, PTK2B, PTPN11, PTPRO, PTPRR, QSOX1, RABEP1, RABGAP1L, RAD51B, RANBP2, RAP1GDS1, RARA, RARG, RBM15, RBM6, RBMS2, RCSD1, RERE, RFX3, RHOG, RNF213, RNF214, SLC66A2, YJU2

Column: 40364_2023_451_MOESM3_ESM.xlsx-Table_S2-Unnamed_5
Genes (88): CEP43, CUL2, CUX1, DAB2IP, DACH1, DACH2, DAZAP1, DCP1A, DCPS, DDX10, DDX3X, DEK, DGKH, DOCK11, DSCAML1, DTD1, DUSP10, EAF1, EBF1, EEFSEC, EFNA5, EFNB3, ELF2, ELF4, ELL, ELMO1, ELN, EMILIN2, EML1, EMP1, EP300, EPHA6, EPOR, EPS15, ERC1, ERG, ETV6, EWSR1, FAM171A1, FAM204A, FAR1, FBRSL1, FCHO2, FEN1, FGFR1, FGFR1OP2, FGFR3, FGFRL1, FIP1L1, FLNA, FLT3, FN1, FNBP1, RNF217, ROS1, RPN1, RUNDC3B, RUNX1, RUNX1T1, SACM1L, SARNP, SART3, SCIN, SEC31A, SENP7, SEPTIN11, SEPTIN5, SEPTIN6, SEPTIN9, SET, SETBP1, SETD1B, SFPQ, SH2B3, SH3D19, SH3GL1, SKI, SLC12A7, SLC22A10, SLC25A24, SLC35B1, SLC7A5, SLCO1B3, SMAP1, SMARCA2, SMARCA4, SMU1, SNX2

Column: 40364_2023_451_MOESM3_ESM.xlsx-Table_S2-Unnamed_7
Genes (89): FNDC3B, FOXJ2, FOXO3, FOXO4, FOXP1, FOXR1, FRK, FRYL, FUS, FXYD6, FYN, FYTTD1, GART, GAS7, GATA1, GATAD2A, GIT2, GLIS2, GMPS, GNA15, GOLGA4, GOLGA5, GOLGA6A, GOLGB1, GOT1, GPC3, GPHN, GRIA2, GTF2H3, GTF2I, HABP4, HHEX, HINT2, HIP1, HIPK1, HLF, HMBOX1, HMGB3, HNRNPA2B1, HNRNPUL1, HOXA1, HOXA10, HOXA11, HOXA13, HOXA9, HOXC11, HOXC12, HOXC13, HOXD1, HOXD11, HOXD13, HOXD8, PLAAT5, SNX29, SORBS2, SPECC1, SPI1, SPTAN1, SPTBN1, SQSTM1, SS18, SSBP2, STAG2, STAT3, STAT5B, STIL, STIM1, STK3, STMN1, STPG1, STRN, STRN3, SUGP2, SYK, SYNRG, SYTL3, TAF15, TAL1, TAL2, TAOK1, TBL1XR1, TCF12, TCF3, TCF7, TCL1A, TERF2, TET1, TFG, TFPT

Column: 40364_2023_451_MOESM3_ESM.xlsx-Table_S2-Unnamed_9
Genes (89): CEMIP2, DRC9, HRH4, IFNLR1, IGLL5, IKZF1, IL2, IL2RB, IL7R, ING4, INO80D, INPP5D, IQGAP2, IRF2BP2, IRF4, ITK, ITPR2, JAK1, JAK2, JAK3, KANK1, KAT6A, KDM4B, KDM5A, KDR, KIAA1549L, KIF5B, KIF7, KMT2A, KPNA6, KRAS, KXD1, LAIR1, LAMC3, LASP1, LMBRD1, LMO1, LMO2, LNP1, LPP, LPXN, LRRC57, LRRFIP1, LSM14A, LTBP1, LYN, MACROD1, MAD1L1, MAEA, MALT1, MAML2, MAP3K5, MATR3, MBP, TFRC, TGIF1, THADA, TIRAP, TLX1, TLX3, TMEM117, TMEM259, TMX2, TNFRSF1A, TNFRSF1B, TNFSF18, TNIP1, TNKS2, TNRC18, TOP1, TOP2B, TOP3A, TP53BP1, TPM3, TPM4, TPR, TRAF1, TRIM2, TRIM24, TRIP11, TRPS1, TSLP, TTL, TTYH3, TYK2, UBA2, UGT1A8, USP16, USP2

Column: 40364_2023_451_MOESM3_ESM.xlsx-Table_S2-Unnamed_11
Genes (85): COXFA4, MBTD1, ME2, MECOM, MEF2C, MEF2D, METRNL, MIA3, MLF1, MLLT1, MLLT10, MLLT11, MLLT3, MLLT6, MN1, MNX1, MPRIP, MRTFA, MSH6, MSI2, MSN, MTCP1, MYB, MYC, MYH11, MYH9, MYO18A, NAB2, NABP1, NCDN, NCKIPSD, NCLN, NCOA2, NCOA3, NCOR1, NDE1, NEBL, NF1, NFKB1, NID1, NIN, NIPBL, NKAIN2, NKAIN3, NKD1, NKD2, NOC4L, NPM1, NPR2, NRAS, NRIP1, NRIP3, NSD1, USP25, USP42, USP46, VAV1, WDR48, WNT3, YPEL4, YTHDF2, ZBTB16, ZBTB18, ZBTB46, ZC3H13, ZC3HAV1, ZCCHC7, ZDHHC7, ZEB2, ZFAND3, ZFP64, ZFP69B, ZFPM2, ZFYVE19, ZHX1, ZMIZ1, ZMYM2, ZMYND11, ZMYND8, ZNF141, ZNF274, ZNF362, ZNF384, ZNF521, ZNF687

Column: 40364_2023_451_MOESM3_ESM.xlsx-Table_S3-Supplementary_Table_S3_A_pannel_of_222_genes_detected_by_next_generation_sequencing
Genes (37): ABL1, ANKRD26, APC, ARAF, ARC, ARID1A, ARID1B, ARID2, ARID5B, ASXL1, ASXL2, ASXL3, ATG2B, ATG5, ATM, ATRX, B2M, BCL2, BCL6, BCOR, BCORL1, BIRC3, BLNK, BRAF, BRCA1, BRCA2, BRCC3, BTG1, BTK, CALR, CARD11, CBL, CCND1, CCND2, CCND3, CCR4, CCR7

Column: 40364_2023_451_MOESM3_ESM.xlsx-Table_S3-Unnamed_1
Genes (37): CD274, CD28, CD58, CD79A, CD79B, CDKN1A, CDKN2A, CDKN2B, CDKN2C, CEBPA, CEBPE, CHD8, CIITA, CRBN, CREBBP, CRLF2, CSF1R, CSF3R, CSMD1, CTCF, CTLA4, CTNNB1, CUL4B, CXCR4, CYLD, DDX3X, DDX41, DHX15, DIS3, DNM2, DNMT3A, ECT2L, EED, EGFR, EGR1, EGR2, EP300

Column: 40364_2023_451_MOESM3_ESM.xlsx-Table_S3-Unnamed_2
Genes (37): EPHA7, EPOR, ERBB3, ETNK1, ETV6, EZH2, FAS, FAT1, FBXW7, FGFR1, FGFR3, FLT3, FOXO1, FOXO3, FYN, GATA1, GATA2, GATA3, GNA13, GNAI2, HACE1, HNRNPA2B1, HRAS, ID3, IDH1, IDH2, IGLL5, IKZF1, IKZF2, IKZF3, IL7R, INO80, INPP5D, IRF4, ITPKB, JAK1, JAK2

Column: 40364_2023_451_MOESM3_ESM.xlsx-Table_S3-Unnamed_3
Genes (36): JAK3, KANSL1, KDM6A, KIT, KLF2, KMT2A, KMT2C, KMT2D, KRAS, MAP2K1, MAPK1, MECOM, MED12, MEF2B, MET, MFHAS1, MGA, MPL, MYC, MYD88, NF1, NFKB1, NFKB2, NFKBIE, NOTCH1, NOTCH2, NPM1, NRAS, NT5C2, PAX5, PDCD1LG2, PDGFRA, PDGFRB, PHF6, PIGA, PIK3CA

Column: 40364_2023_451_MOESM3_ESM.xlsx-Table_S3-Unnamed_4
Genes (37): PIM1, PLCG1, PLCG2, POT1, PPM1D, PRDM1, PRKCB, PTEN, PTPN1, PTPN11, PTPRD, PTPRK, RAD21, RAF1, RB1, RELN, RET, RHOA, RPS15, RRAGC, RUNX1, SAMHD1, SETBP1, SETD2, SF3B1, SGK1, SH2B3, SH2D1A, SMARCA4, SMARCB1, SMC1A, SMC2, SMC3, SOCS1, SOS1, SPEN, SRP72

Column: 40364_2023_451_MOESM3_ESM.xlsx-Table_S3-Unnamed_5
Genes (37): SRSF2, STAG2, STAT1, STAT2, STAT3, STAT4, STAT5A, STAT5B, STAT6, SUZ12, SYK, TBL1XR1, TCF3, TENT5C, TET1, TET2, TNFAIP3, TNFRSF14, TNFRSF1B, TP53, TP63, TP73, TRAF3, TYK2, U2AF1, UNC13D, VAV1, VHL, VPREB1, WT1, XPO1, ZAP70, ZBTB7A, ZEB2, ZMYM3, ZNF292, ZRSR2
